Source: Rummagene, which extracts columns of genes from supplementary tables. Genes are given as human symbols even where the study used another organism, and not in the table's order.

Genes (8): BDNF, CCL2, CCR2, CXCL14, CXCR4, IL6, NPY, TRHDE
Column: 13287_2015_Article_88.pdf-3-Gene_name

Paper: PMC4488059
